Paper: PMC4584331
Source: Rummagene, which extracts columns of genes from supplementary tables. Genes are given as human symbols even where the study used another organism, and not in the table's order.

Column: genes-06-00812-s003.xlsx-Met_Spot_1-Unnamed_0; genes-06-00812-s003.xlsx-Met_Spot_1-Symbol
Caption: Click here for additional data file
Genes (60): KCNQ1, RASGRF1, TFPI2, ACVR1C, FN1, GJB2, SEZ6L, GUCY2D, EPHB3, THY1, HIC1, WNT1, CDH3, MATK, EPHB4, ICA1, LRP2, CYP1A1, IGFBP5, ITGA2, COL6A1, NTRK3, FLT3, ABCB1, ESR1, DSP, RARB, TCF7L2, APP, LAMB1, DLL1, EPS8, PEG10, PDE1B, IGF1R, GP1BB, CDKN2A, CD9, PODXL, ROR1, TIMP2, APBA1, AFDN, MME, CAV2, CSF1, ERBB3, EFNA1, BMP6, FABP3, DST, HOXC6, CHFR, PTPRG, YES1, CDKN1C, MEST, ETS2, PTPRO, BCAM

Column: genes-06-00812-s003.xlsx-Met_Spot_1-ID
Caption: Click here for additional data file
Genes (59): PDE1B, TFPI2, BCAM, TIMP2, TCF7L2, IGF1R, AFDN, ESR1, CDH3, RASGRF1, APP, HOXC6, BMP6, ICA1, EPHB3, ACVR1C, COL6A1, MEST, ABCB1, EFNA1, HIC1, FABP3, GP1BB, APBA1, ITGA2, FLT3, YES1, DSP, IGFBP5, CD9, PEG10, ETS2, CYP1A1, MATK, CHFR, SEZ6L, KCNQ1, NTRK3, EPS8, LAMB1, FN1, ROR1, CDKN2A, GJB2, THY1, CSF1, DST, PODXL, EPHB4, RARB, PTPRO, WNT1, MME, ERBB3, PTPRG, CAV2, CDKN1C, GUCY2D, LRP2

Column: genes-06-00812-s003.xlsx-Met_Spot_2-Unnamed_0; genes-06-00812-s003.xlsx-Met_Spot_2-ID; genes-06-00812-s003.xlsx-Met_Spot_2-Symbol
Caption: Click here for additional data file
Genes (26): ATP10A, CCNA1, INHA, CEBPA, BMP4, NTSR1, IGFBP7, NPY, FRZB, DAB2, TWIST1, SHH, ABO, FGF3, MT1A, TNFRSF10C, COL1A2, FLT4, ADCYAP1, BMP2, INSR, TMEFF2, TGFBI, ALK, MLF1, EPHA3

Column: genes-06-00812-s003.xlsx-Met_Spot_3-Unnamed_0; genes-06-00812-s003.xlsx-Met_Spot_3-Symbol
Caption: Click here for additional data file
Genes (75): CDH1, ASCL1, COL18A1, RARRES1, PLXDC2, CALCA, NTRK2, FGFR2, DAPK1, CHGA, SLC22A3, GATA6, IGFBP2, WT1, EPHA5, BDNF, HOXA9, ASCL2, CDH11, ISL1, LOX, SOX17, TJP1, ZP3, EGFR, SLIT2, SFRP1, PLAAT1, SOX1, WNT2, EPHA2, NPR2, HTR1B, NEFL, PALM2AKAP2, SOX2, PITX2, SLC5A8, EYA4, ETV1, DLK1, PDGFRA, EPHA7, HOXB13, HS3ST2, PTGS2, MMP14, CDH13, TFAP2C, EPHA8, IGFBP3, KDR, ERBB4, DIO3, IGFBP1, DCC, TNK1, MYOD1, SCGB3A1, GRB10, ONECUT2, MOS, CCN2, TUSC3, CTSL, RAB32, ERG, NOTCH3, GLI3, GSTM1, IHH, GABRB3, GAS7, SEMA3C, PENK

Column: genes-06-00812-s003.xlsx-Met_Spot_3-ID
Caption: Click here for additional data file
Genes (73): EPHA8, TFAP2C, WT1, GABRB3, GATA6, NOTCH3, ONECUT2, COL18A1, CTSL, GLI3, HOXB13, CDH13, CDH1, SFRP1, LOX, EPHA2, SEMA3C, SOX17, RAB32, NPR2, EGFR, EYA4, DAPK1, PLXDC2, BDNF, SLIT2, PTGS2, IGFBP1, NEFL, DIO3, NTRK2, EPHA5, FGFR2, EPHA7, PDGFRA, HOXA9, HS3ST2, DLK1, TNK1, RARRES1, SLC5A8, GSTM1, ASCL1, DCC, HTR1B, TUSC3, SCGB3A1, MOS, PENK, PLAAT1, SOX1, IHH, ISL1, KDR, SOX2, ZP3, CDH11, IGFBP2, MYOD1, SLC22A3, MMP14, ERG, CALCA, GRB10, GAS7, ERBB4, PITX2, ASCL2, ETV1, WNT2, PALM2AKAP2, IGFBP3, CCN2

Column: genes-06-00812-s003.xlsx-Met_Spot_4-Unnamed_0; genes-06-00812-s003.xlsx-Met_Spot_4-ID; genes-06-00812-s003.xlsx-Met_Spot_4-Symbol
Caption: Click here for additional data file
Genes (5): DES, SGCE, PPAT, FER, NKX3-1

Column: genes-06-00812-s003.xlsx-Met_Spot_5-Unnamed_0; genes-06-00812-s003.xlsx-Met_Spot_5-Symbol
Caption: Click here for additional data file
Genes (145): ADGRF5, MSH3, PIK3R1, HLA-DQA2, SLC14A1, CHI3L2, PGR, CTLA4, UGT1A7, TIMP3, PRSS8, TMPRSS4, IAPP, S100A12, CD1A, CSF1R, FGF7, LRRK1, TFF1, IL3, TRIP6, HOXA5, ACVR1, MMP3, XPC, UGT1A1, TDG, AFP, XRCC1, HSPA2, KRT5, B3GALT5, ACTG2, FGF1, PLAGL1, PLG, SERPINB5, SIN3B, MSH2, DIRAS3, ABCB4, SRC, XRCC2, SFTPC, AGXT, ITK, PMP22, PI3, RIPK1, INS, MMP19, TRIM29, HLA-DOB, APOC1, FGF6, TNFRSF1A, MAP3K8, BCL2A1, CHD2, OGG1, CDH17, CXCL9, EGF, MUSK, IL2, FGFR4, TM7SF3, SERPINB2, IL1A, MAS1, DSC2, AXIN1, MAGEL2, MAPK9, NBL1, SNRPN, ALOX12, BCR, MAD2L1, TRPM5, CREBBP, FOLR1, CSF2, GABRA5, NDN, CPA4, BRCA1, SFTPD, LMTK1, THPO, GNG7, APBA2, APOA1, IL13, MAPK10, WNT8B, ARHGAP9, TEK, PECAM1, HOXB2, SNURF, CYP2E1, FANCA, DMP1, LCN2, EDNRB, NNAT, SLC67A1, PEG3, SOD3, DDR2, GNAS, GML, APOC2, TFDP1, TGFB3, GLI2, ASB4, SLC22A2, C4B, ERCC3, IL1RN, HGF, USP29, NID1, MKRN3, FRK, ZIM2, TGFB1, MMP1, SFTPA1, ZIM3, TFF2, FGR, WEE1, GABRG3, SLC5A5, ABCC2, CCKAR, MC2R, NTRK1, GFAP, DCN, LIMK1, SNCG

Column: genes-06-00812-s003.xlsx-Met_Spot_5-ID
Caption: Click here for additional data file
Genes (140): LRRK1, CTLA4, MSH3, CDH17, TFF1, EDNRB, MAS1, WEE1, FOLR1, GABRG3, SFTPD, FANCA, C4B, MC2R, ADGRF5, BCR, NDN, TDG, TRPM5, FGF6, TEK, MAPK10, AFP, KRT5, NTRK1, PIK3R1, TGFB1, SERPINB2, SLC14A1, SERPINB5, MAPK9, GLI2, PMP22, GNG7, EGF, GFAP, APOC1, SFTPA1, IL13, DDR2, CD1A, LMTK1, CXCL9, ACTG2, NNAT, FGR, MKRN3, TFF2, AGXT, CHI3L2, HOXA5, MAP3K8, B3GALT5, GML, ABCC2, TGFB3, MUSK, OGG1, BCL2A1, UGT1A8, ITK, UGT1A7, SOD3, ASB4, IAPP, PEG3, HOXB2, DMP1, TMPRSS4, USP29, XRCC2, FGF1, PI3, SNRPN, MMP19, XPC, FGFR4, MAGEL2, SRC, APOA1, ERCC3, ABCB4, MSH2, IL1A, ALOX12, PECAM1, SNURF, LCN2, ARHGAP9, DCN, ZIM3, RIPK1, SLC22A2, FGF7, PLAGL1, LIMK1, TNFRSF1A, TM7SF3, NID1, CSF2, PGR, SIN3B, HGF, APOC2, AXIN1, IL1RN, CSF1R, ACVR1, SLC5A5, IL3, XRCC1, CYP2E1, PRSS8, INS, IL2, GABRA5, TIMP3, MMP3, BRCA1, MMP1, CPA4, FRK, S100A12, TRIM29, DIRAS3, HSPA2, GNAS, CREBBP, SNCG, SFTPC, TFDP1, ZIM2, WNT8B, MAD2L1, THPO, TRIP6, DSC2, SLC67A1, PLG, CCKAR

Column: genes-06-00812-s003.xlsx-Met_Spot_6-Unnamed_0; genes-06-00812-s003.xlsx-Met_Spot_6-Symbol
Caption: Click here for additional data file
Genes (248): DUSP4, ESR2, GPX1, TUBB3, CD2, BCL6, CDK6, CD44, PURA, FLI1, CCNE1, TGFBR3, VAV1, STK11, IFNGR1, NEO1, ELK3, RASSF1, BIRC5, OAT, JAK2, PTPN6, EPHB1, PPP2R1B, HFE, RRAS, PTK2, DNMT1, LTA, NOTCH1, CCND1, CCND3, NR2F6, MAP3K9, PTK6, AKT1, TNFRSF10A, CDC25B, CASP8, AHR, KLK10, FES, TNFRSF1B, BMPR2, CDK10, MCAM, RBL2, CDK2, ABL2, JUNB, ENC1, COMT, CSK, FYN, NGFR, JAG2, ERCC1, NEU1, HCK, TFRC, NFKB2, FANCE, THBS2, ICAM1, IGF2R, IFNGR2, TNFRSF10B, SMARCA4, EPHB6, CREB1, CASP3, ERGIC3, CCND2, CASP6, UBA52, ARNT, CTNNA1, TNFSF10, RHOC, ST6GAL1, TYRO3, TIAM1, ITPR2, IL11, KLF5, TES, TJP2, HLA-F, CDKN1B, PCDH1, COPG2, LAT, TSG101, OSM, TERT, CDKN2B, MALT1, JAG1, HIF1A, CTTN, MLLT6, UNG, SMAD2, LIF, SEMA3F, ZNF215, DDB2, FHIT, TMEM63A, RAF1, TGFA, AREG, MCC, EPHA1, MYH11, BCL3, DNMT3B, HDAC1, DAB2IP, GAS1, HLA-DRA, MYB, SH3BP2, TNFSF8, ALPL, EGR4, CTSH, IL17RB, LAMC1, MAP2K6, WNT5A, LIG4, E2F5, PYCARD, CSTB, SEMA3B, MYCN, MLH3, RIPK3, MLH1, NOTCH2, FGFR1, ABCC5, FANCG, MCM2, EXT1, BCL2L2, PLAU, ABL1, CEACAM1, VAV2, PTGS1, HDAC9, ITGB1, MAPK14, CD40, ACVR1B, NFKB1, MAP3K1, TMEFF1, PTPRF, PTEN, HSD17B12, TK1, LYN, PLXDC1, BMP3, CAPG, ITPR3, SMAD4, PDGFA, IRF7, EDN1, TYK2, IL12A, CAV1, DDR1, EPHB2, PRKAR1A, MCM6, CPNE1, RYK, MGMT, COL4A3, CASP10, HDAC11, SMO, EPM2A, FANCF, LMO1, PPARD, MLLT3, CRIP1, ACVR2B, ETS1, TGFB2, ITGB4, PTK2B, ERBB2, GSTP1, CDKN1A, SKI, TESK2, RIPK2, TRAF4, MAPK12, FGF8, ABCG2, HBEGF, ERN1, ABCA1, CCNC, E2F3, PSIP1, IRF5, BSG, APC, MTA1, SHB, WNT2B, RASA1, PXN, GFI1, HPSE, POMC, CTNNB1, GPX3, CLK1, PLAUR, NRAS, ZMYND10, NQO1, TCF4, EIF2AK2, IGFBP6, CASP2, TP73, ID1, VEGFB, FAS, VIM, MYBL2, ODC1, IL6, ETV6, RAD54B, FGF9, TNFRSF10D

Column: genes-06-00812-s003.xlsx-Met_Spot_6-ID
Caption: Click here for additional data file
Genes (241): RIPK2, JAG1, ABCC5, TERT, CDKN2B, FGFR1, CASP10, CD44, MAP3K9, RAF1, DDB2, IGF2R, EXT1, LMO1, CDC25B, ERN1, CCNE1, MYBL2, E2F5, MCC, TRAF4, ABL2, ZNF215, E2F3, GPX1, EPM2A, ETV6, PSIP1, CAPG, TIAM1, SMAD4, ESR2, ZMYND10, FGF8, IL12A, CSK, LIG4, ARNT, TES, IRF5, CPNE1, FANCG, BCL2L2, COPG2, HDAC11, CTNNB1, CD40, NOTCH2, DAB2IP, LIF, PLAUR, RYK, WNT2B, FLI1, ETS1, PYCARD, PLAU, JAG2, RBL2, KLF5, CASP3, VAV2, IGFBP6, TNFRSF10B, FYN, BMPR2, ITPR2, HDAC1, CASP6, EDN1, EPHB1, EIF2AK2, CTNNA1, ALPL, NFKB2, NRAS, CDK10, MAP3K1, LYN, EPHA1, FANCF, CCND1, ERGIC3, CSTB, PPARD, ICAM1, TESK2, UNG, ENC1, VEGFB, HFE, COMT, TNFSF10, MAP2K6, BCL3, FES, GPX3, ABCG2, TYRO3, ERCC1, SEMA3B, KLK10, ID1, CASP8, GSTP1, TCF4, HDAC9, CTSH, RRAS, VIM, CCND2, RASSF1, NOTCH1, CDKN1A, VAV1, ELK3, PTK6, TFRC, DNMT3B, NQO1, TGFA, MLLT3, ST6GAL1, MCM6, MGMT, BSG, MLLT6, AKT1, MYH11, SEMA3F, HPSE, MALT1, IFNGR1, PLXDC1, TUBB3, TK1, FANCE, STK11, BMP3, PURA, AREG, IL6, HBEGF, RAD54B, PCDH1, RASA1, PDGFA, GFI1, ACVR1B, ERBB2, CDK6, RHOC, CEACAM1, CAV1, PTGS1, TNFRSF1B, SH3BP2, UBA52, PTPN6, TNFRSF10A, POMC, PPP2R1B, NEO1, FHIT, MCM2, TGFB2, HCK, ABL1, EGR4, PXN, IL17RB, ITPR3, EPHB2, TGFBR3, SMO, EPHB6, ITGB4, MAPK14, WNT5A, MAPK12, HIF1A, OSM, NFKB1, TNFSF8, TYK2, ODC1, GAS1, NR2F6, MLH3, AHR, TSG101, MLH1, LAT, TMEFF1, PRKAR1A, PTPRF, APC, JUNB, BIRC5, FAS, JAK2, MYCN, TMEM63A, ACVR2B, SHB, CTTN, THBS2, CCNC, BCL6, DNMT1, SMAD2, CLK1, CASP2, IL11, ABCA1, SKI, PTEN, NGFR, TP73, DUSP4, CCND3, SMARCA4, ITGB1, PTK2, MTA1, PTK2B, MYB, CDKN1B, HSD17B12, HLA-DRA, TJP2, CD2, OAT, RIPK3, CREB1, TNFRSF10D, LAMC1, MCAM, COL4A3, CDK2, FGF9

Column: genes-06-00812-s002.xlsx-Dmet_Spot_i-Unnamed_0; genes-06-00812-s002.xlsx-Dmet_Spot_i-Symbol
Caption: Click here for additional data file
Genes (71): ABO, EPHA3, CTSL, PLXDC2, NTRK2, BDNF, TJP1, WT1, AGTR1, ASCL2, DCC, TWIST1, RASGRF1, GALR1, ERBB4, FGFR2, IMPACT, TFAP2C, PDGFRA, ISL1, MLF1, KDR, HTR1B, GAS7, HIC2, SLIT2, ETV1, DLK1, CDH11, BMP2, WNT2, HOXB13, SLC5A8, TUSC3, MYOD1, IGFBP2, IGFBP3, MAF, ADAMTS12, SOX1, EYA4, NEFL, ASCL1, ADCYAP1, FLT4, HOXA9, RAB32, PTGS2, HS3ST2, MMP2, NRG1, CAVIN3, IGF2, EPHA7, CDH13, TMEFF2, EGFR, DAPK1, YES1, SOX2, FGF3, GABRB3, RBP1, PENK, PALM2AKAP2, ONECUT2, PROK2, SFRP1, CDH1, NTSR1, SOX17

Column: genes-06-00812-s002.xlsx-Dmet_Spot_i-ID
Caption: Click here for additional data file
Genes (70): CDH1, ETV1, CAVIN3, FGFR2, TMEFF2, ASCL1, TWIST1, BMP2, SOX2, BDNF, GABRB3, CDH13, TFAP2C, DAPK1, NTRK2, RBP1, PLXDC2, HIC2, RAB32, NRG1, PTGS2, EPHA7, SFRP1, NEFL, ONECUT2, CTSL, NTSR1, HOXA9, PROK2, ABO, MYOD1, MAF, DCC, WNT2, SOX1, GALR1, WT1, IMPACT, TUSC3, EYA4, PDGFRA, MMP2, YES1, SLC5A8, FGF3, DLK1, HTR1B, IGFBP3, ADCYAP1, MLF1, ASCL2, PENK, KDR, ISL1, ADAMTS12, HS3ST2, IGF2, SOX17, RASGRF1, HOXB13, EPHA3, IGFBP2, PALM2AKAP2, SLIT2, ERBB4, GAS7, FLT4, AGTR1, CDH11, EGFR

Column: genes-06-00812-s002.xlsx-Dmet_Spot_ii-Unnamed_0; genes-06-00812-s002.xlsx-Dmet_Spot_ii-ID; genes-06-00812-s002.xlsx-Dmet_Spot_ii-Symbol
Caption: Click here for additional data file
Genes (13): UBA52, PPARG, SEMA3B, ARHGDIB, ELK3, CAV1, DHCR24, FGF2, PPAT, AHR, ERCC6, ZNF264, CDK6

Column: genes-06-00812-s002.xlsx-Dmet_Spot_iii-Unnamed_0; genes-06-00812-s002.xlsx-Dmet_Spot_iii-Symbol
Caption: Click here for additional data file
Genes (103): SLC14A1, CPA4, TFF2, FASTK, BAX, MET, AFP, PLAGL1, MAPK4, CSF3R, NOS3, AOC3, KLK11, DSG1, APBA2, NBL1, KRT5, SPDEF, CHI3L2, PLAT, IL1B, S100A12, FRK, B3GALT5, HLA-DOA, PRSS1, SERPINB5, MMP7, GFAP, CSF2, GABRA5, LIG3, IL2, ASB4, MUSK, PI3, LMTK2, DMP1, INS, IL12B, CSF1R, TRPM5, C4B, LCN2, WRN, ERCC3, LIMK1, TRIM29, S100A2, ADGRE3, TNFRSF1A, PADI4, TFDP1, AIM2, TIE1, RAD50, TM7SF3, ADGRF5, APOA1, WNT8B, EPHX1, TSC2, FGF1, CHD2, CDH17, JAK3, SERPINB2, IFNG, MAP3K8, IL1RN, APOC1, EGF, IL16, NUCLEOLIN, SIN3B, SOD3, HSPA2, DDR2, MMP19, SPI1, SFTPC, HGF, SFTPD, PARP1, AGXT, PLG, ACTG2, NDN, GABRG3, IGF1, APOC2, PGR, ABCB4, NID1, TFF1, PSCA, TMPRSS4, MMP3, EDNRB, CRIPTO, CCKAR, ITK, SFTPA1

Column: genes-06-00812-s002.xlsx-Dmet_Spot_iii-ID
Caption: Click here for additional data file
Genes (99): PLG, ACTG2, SOD3, MAPK4, RAD50, HLA-DOA, LMTK2, GFAP, BAX, MMP19, APOA1, S100A12, FASTK, LIG3, C4B, FRK, TM7SF3, CSF1R, MAP3K8, GABRG3, PARP1, PLAT, SPI1, EGF, SERPINB5, NOS3, TFF1, TNFRSF1A, HGF, KRT5, SFTPC, ASB4, JAK3, IGF1, CPA4, CSF3R, MMP3, IL1RN, PADI4, FGF1, TFF2, KLK11, WRN, B3GALT5, SFTPA1, IFNG, INS, PSCA, TFDP1, NDN, EDNRB, IL1B, EPHX1, APOC1, CSF2, LCN2, TSC2, AIM2, CHI3L2, SERPINB2, ADGRF5, DSG1, AFP, ITK, MET, MMP7, SIN3B, CRIPTO, ERCC3, AGXT, IL12B, LIMK1, PI3, WNT8B, MUSK, APOC2, TRIM29, TRPM5, GABRA5, PGR, HSPA2, CDH17, ABCB4, CCKAR, DMP1, SFTPD, TMPRSS4, S100A2, ADGRE3, SLC14A1, DDR2, SPDEF, TIE1, AOC3, NUCLEOLIN, PLAGL1, NID1, IL2, IL16

Column: genes-06-00812-s002.xlsx-Dmet_Spot_iv-Unnamed_0; genes-06-00812-s002.xlsx-Dmet_Spot_iv-Symbol
Caption: Click here for additional data file
Genes (63): BCR, MUC1, RIPK1, LMTK1, NOTCH4, S100A4, IL4, LCK, LEFTY2, CCL3, MPO, MST1R, SYK, ELL, THPO, PMP22, DNAJC15, BCL2A1, MMP8, IL10, HLA-DPB1, WEE1, ZAP70, MPL, RAN, AXIN1, NAT2, CD86, SFTPB, KRT13, CRK, DDIT3, GRB7, STAT5A, RARA, LMO2, CSF3, DDR1, FGFR4, RUNX3, LRRC32, MMP9, PTHLH, KRT1, CTSD, MBD2, BLK, MMP10, PRDM2, TNF, IL18BP, FGR, PTK6, CLDN4, SMARCB1, PROM1, HLA-DOB, RHOH, CXCL9, E2F5, IAPP, PLA2G2A, SLC67A1

Column: genes-06-00812-s002.xlsx-Dmet_Spot_iv-ID
Caption: Click here for additional data file
Genes (56): RARA, BCR, RAN, CSF3, WEE1, MST1R, PMP22, SLC67A1, MMP8, IAPP, PLA2G2A, IL10, STAT5A, LCK, MPO, PTK6, KRT13, DDIT3, S100A4, MMP9, PRDM2, IL18BP, RHOH, CXCL9, THPO, IL4, CLDN4, SYK, PROM1, KRT1, FGFR4, E2F5, FGR, AXIN1, CRK, MMP10, ZAP70, SFTPB, PTHLH, LMTK1, MBD2, MPL, ELL, RIPK1, BLK, DNAJC15, NAT2, GRB7, CD86, RUNX3, LRRC32, CTSD, LMO2, LEFTY2, MUC1, BCL2A1

Column: genes-06-00812-s002.xlsx-Dmet_Spot_v-Unnamed_0; genes-06-00812-s002.xlsx-Dmet_Spot_v-Symbol
Caption: Click here for additional data file
Genes (95): RET, GATA6, EPHB3, APBA1, CDKN2A, KIT, CDKN1C, GNMT, IGF1R, FLT3, CAV2, TFPI2, PGF, GDF10, FGF5, ICA1, DAB2, CHFR, EPHB2, MT1A, MGMT, GJB2, IGFBP7, IHH, DLL1, GP1BB, NOTCH3, F2R, SEZ6L, MATK, POMC, AFDN, FRZB, TGFBR3, CYP1B1, TCF7L2, SCGB3A1, ABCB1, EPO, ETS2, CCNA1, BMP4, IGFBP1, ERG, TGFBI, ROR1, ERBB3, JAG1, CDH3, LRP2, MYH11, PODXL, TIMP2, TGFB2, EFNA1, PTCH2, FLT1, LOX, FGF8, NPY, FZD7, PDE1B, ROR2, DST, COL18A1, APP, INSR, PTPRF, FN1, ABL1, GRB10, CCKBR, ITGA2, IRAK3, TIAM1, BMP6, ESR1, KCNQ1, NTRK3, RARRES1, INHA, CSF1, CEBPA, EPHB4, HLF, BMP3, DSP, ALK, ZP3, THBS1, COL6A1, RIPK4, HPSE, TNK1, CYP1A1

Column: genes-06-00812-s002.xlsx-Dmet_Spot_v-ID
Caption: Click here for additional data file
Genes (94): BMP6, FZD7, FN1, EPHB4, ETS2, SCGB3A1, SEZ6L, ERBB3, KIT, CCKBR, ABL1, NTRK3, INHA, CCNA1, TNK1, TIAM1, CAV2, GNMT, DSP, COL18A1, LOX, CSF1, HPSE, ICA1, ESR1, EPHB2, GJB2, ERG, KCNQ1, CYP1A1, RET, TFPI2, GP1BB, NOTCH3, FGF8, IGFBP1, APP, LRP2, PGF, CHFR, MGMT, ROR1, MYH11, DAB2, PTPRF, IGF1R, TGFBI, FRZB, CDKN2A, ROR2, ITGA2, F2R, POMC, JAG1, EPO, EPHB3, THBS1, PDE1B, GATA6, BMP4, MATK, TGFB2, CDKN1C, HLF, TGFBR3, TCF7L2, APBA1, INSR, IRAK3, ABCB1, DST, FGF5, IGFBP7, PTCH2, ZP3, FLT1, BMP3, RARRES1, GRB10, EFNA1, CYP1B1, ALK, AFDN, FLT3, PODXL, TIMP2, COL6A1, CDH3, RIPK4, IHH, NPY, CEBPA, MT1A, GDF10
